Paper: PMC5546433
Gene lists read by software from the paper's tables and supplementary files (Rummagene). Names were converted to human gene symbols, whatever the organism studied; row order is not kept.

Column: oncotarget-08-43678-s003.xlsx-Sheet1-Unnamed_0
Genes (1115): MED20, CITED2, CENPE, ENTR1, SLC7A2, CRABP2, ATP6V0B, ASS1, CMTM8, PSMA1, KIF11, TMPRSS4, SLCO2A1, RWDD2B, LYPD6B, CCNB1IP1, GBP2, ITPR1, SPTLC3, HLA-DMA, WDR12, NRIP1, KIF20A, ARHGAP33, ADGRV1, TPP1, HSD17B6, MYCN, NWD1, RIPOR1, TIPE1, F3, CX3CL1, PCOLCE2, HOXC4, STOM, TCF7L1, SLC43A2, COQ8A, SYT12, ZW10, CCDC86, SLC25A27, GAS2L3, SULT1A3, SLC11A2, VASH2, RBM23, RRP9, GATD1, SLMAP, DBNDD1, HSD17B2, MPP7, TRIM61, RDH13, KIFAP3, CLIC3, FNBP1, BPTF, PLPP3, FLOT2, RDH5, PELI2, MYBPC1, KLHDC8B, TMPRSS2, CCDC15, MSMB, NFIA, AK3, EFNB3, FZD2, MERTK, DCUN1D4, CTSC, ZNF827, GPR135, SNRPC, TTPA, PROM1, ELAPOR1, SLC25A38, ALKBH8, NKX2-3, ARHGEF35, MTHFD2, FOXA1, TSHZ1, PGAM1, LDLR, CADM4, SGSH, ATP1B4, CGNL1, IFI30, PLXDC2, MTNR1B, VIPR2, PRNP, BHLHE40, TINCR, COL15A1, RRAGD, CLPTM1, TCTA, EPAS1, PCMTD2, CSAG1, GSDMC, B3GAT3, BCAR3, ELF3, SLC39A11, SCARA3, CRIP2, LXN, RNF20, NME1-NME2, LTO1, ATP5MG, ZNF583, MACROD1, SPDL1, IFNA7, PMAIP1, PECAM1, PRPSAP1, RPL41, SARAF, HNRNPU, LPAR3, NPC2, WDR82, DDIT3, SMO, TBX22, NYNRIN, DDX39A, FZD4, TRIP11, GLG1, RPL28, ASAP3, CTSS, ZNF721, GALM, SLC25A21, ADK, CCT6A, VPS13A, PTRH2, CEBPD, TGFBI, RARRES1, ZNF148, ALG14, KIAA1328, PLCG2, LIPG, ZNF185, PIK3R4, DSN1, SLC25A17, SLX4, CHST3, SLC25A28, KRT6C, NTMT1, HDAC11, EPRS1, CBX7, GLRX, DNAH2, SIRT4, EIF2B3, MSRB1, KLF9, CDC25C, RERG, IFNGR2, SCO2, SDC4, MCOLN1, WDR41, SH2D4A, CDC73, CSF1R, SPATS2L, SLC35F2, YJEFN3, VIM, ATL3, CDH5, TLN1, IFNLR1, CYB561D2, FNIP1, CDK19, TMPRSS11A, UAP1L1, GRN, ZNF135, SLC1A6, TMEM126A, LYRM4, TMEM208, BTN3A2, PFKP, RTTN, CLIC5, ANKRD9, CHMP1B, HEXB, TMEM86A, ZNF283, A2M, CUX1, LMO4, RPL15, VASN, UTP4, PI3, ZNF232, ACAD11, DUS1L, STXBP5, MUC15, WNT6, MAOA, CXCL8, ZNF707, ALDH1A3, WNT4, SGCE, UGCG, KRT38, B3GALT4, OGFRL1, EPHX4, UBN2, CNNM4, MT2A, ABHD6, SDCBP2, LCN2, SIRT7, LRG1, CASP1, TRMT1, IDH3A, COBLL1, RCOR2, SCAND3, STUB1, DEPTOR, CILK1, SLC22A11, UNC5B, POLR1D, RING1, MCEE, IAH1, GPR25, TENT4B, PIP4K2A, STN1, GLTP, GNPDA1, BRPF3, KRT19, MTMR2, CFD, ATP8B3, ANGPTL3, S100A8, TBC1D31, GATB, STAU2, CENPF, PAPSS2, GUCY1A1, SRI, PPP2CA, TMEM123, USP1, NRP2, SFXN4, MAP7D1, METTL3, PUS1, CSPP1, COMTD1, RAPGEF3, CAV1, POLA2, SVBP, FEM1A, SIRAL1, GOLGB1, VTCN1, GPT2, APOL6, BAMBI, KLHL36, MAP7, ANKRD50, MAL2, BCL11A, ARL16, RPP25, BOP1, PLCE1, RWDD3, CGN, DEF8, RHBDL2, SWAP70, DHRS12, ABHD3, TRIM23, RNF4, UCKL1, HLA-DMB, PCED1B, AKR1B10, MYH10, TDRKH, POP4, ZNF689, LYPD1, SLC29A3, CXCL17, KYAT3, KRT6A, RASD2, CHRAC1, ALDH9A1, CISD2, BBS12, GPSM3, MAGEA4, TEF, YPEL3, PPIA, SLC28A3, OXA1L, PUSL1, VGLL1, PCYT2, VMP1, WBP1, TNS3, ZBED5, NME4, RAB3IP, KIAA1671, PGP, FOLR1, MRPS34, ETAA1, PHF21A, TRIM22, SBNO1, HCN3, NAV2, ZNF350, BBX, ZNF319, CYYR1, GFPT2, ZKSCAN8, PDXDC1, OR9Q1, SHKBP1, POC1A, FAM89A, SUN2, DNAJC12, PHF14, BCL7C, MCOLN3, SEMA4D, RAD21, NIPAL3, PNKP, RPRD2, ALDH18A1, TIMM10, SPHK1, SUSD3, TOP2B, METTL9, RALY, FAM24B, PDE8B, PJA2, LBP, SLC17A6, ITM2C, PLAU, HDAC4, ZCCHC17, RAB29, DHX29, RGS20, TFPI, ZNF467, RPF2, PTTG1IP, IRF7, OTOS, GABARAPL1, PLAAT1, GLT8D2, NDUFA6, MRPL3, CS, BMPR2, UBL3, CEBPB, UBA52, CASP14, EIF4A2, TMEM139, CMTM1, MARF1, CD70, TMEM14C, ZNF518A, SLFNL1, SFN, IGFBP4, CD14, LAMB2, NAA10, TIMM9, SORL1, CAPN9, BCO1, FGD3, PLIN2, PSAP, LRRC31, DCP2, LIME1, FAM174B, CHCHD4, NMB, NUP42, HACL1, FBXO34, PRR11, BTG1, BCL3, TRIM24, KYNU, DNAJC5B, CCDC28A, PLAUR, CIBAR1, S100A7A, PPBP, LIMCH1, NRP1, OAF, DIO2, TMEM59, NCALD, FBXO28, TMEM154, QTRT1, KLHL24, SRMS, GJB2, FOXI1, ANO1, CLK3, CD63, CA9, PPAN, MYO6, SELENOO, DTD1, ZSCAN9, LRFN3, RBMS2, ELAVL2, SLC3A2, MAN2B2, COQ2, UQCR11, OVGP1, TFF3, HNRNPA2B1, MCRIP2, IGFBP3, ARSJ, UXS1, ARHGEF6, RGMA, CDK13, PARP3, TUSC1, RBCK1, SASH1, KLF6, COPS4, ERO1B, COPA, CCL22, LAMA2, DHRSX, EFEMP1, BPHL, ANKRD22, NINJ1, TBC1D20, CHAF1A, FNDC3B, COA4, DEDD, GRIN3A, MLX, SHARPIN, TIMM44, XPR1, IRX6, BMF, SLC29A2, ARHGDIB, RSBN1, PPP3CC, LZTFL1, ZPR1, IFITM1, POLR2A, NOD2, CENPV, RNF126, GART, MCRIP1, SLC1A3, ASB4, PGAM4, FUS, MRRF, TMEM41B, SLC44A2, RALBP1, NCAPD2, DAB2, BCAS3, NCEH1, WDR48, EIF4G2, NR4A2, SNX8, TOP3B, BICRAL, HSPA5, MS4A8, RIMS3, SYTL3, P3H2, CENPB, EDEM2, BCL9, SDAD1, IRF1, DCAKD, RBM17, MRPS14, TSPAN33, PDZD2, IFT56, TNFAIP2, ZNF142, AHNAK, ZNF789, MAP4K2, PEMT, MICA, ZCCHC7, YIPF3, PDHB, MCM6, ANXA11, WFDC3, NEK6, CLK1, LUC7L2, TBC1D9, ABHD14A, KHDC1L, TSEN54, CYBRD1, KCNB1, LGALS4, CLEC16A, RASAL2, TMEM18, RIPOR2, ATP7A, CLDN8, TXNRD1, FBXO8, MSI2, CAPN14, TAX1BP3, MAP3K5, EIF6, GRHPR, CDCA5, SLURP1, SUSD6, CLDN1, UBALD2, PACS2, ASCL2, THAP12, AP2M1, HBP1, GYG2, EHD1, ANKRD13A, ELL3, CYP4Z1, RUNDC3B, REPS2, NFKBIE, E2F4, DPYD, CYP4B1, PHLDB2, ATP1B1, SLC2A10, GADD45B, MAN1A2, VPS37C, RBM14, CBLB, CEP70, JARID2, P2RY11, STAU1, RXRB, SCNN1A, PTGES, CAPN13, PRR7, CALM2, AQP11, TNFSF10, PTTG1, CXXC5, NDUFS1, TESK2, MX1, MTMR10, DNAJC22, PANK3, AKIRIN2, SIX4, RB1CC1, ENDOG, KIF14, PHYH, KRABD3, LRP11, CIAO1, ZMYM1, SLC25A13, LANCL1, GINS3, GOLT1A, COX11, GAS6, AFAP1L2, CHN2, WFS1, MYB, ZBTB7A, SACK1D, PRSS27, LONP2, NOP16, PLAAT2, NT5E, FHDC1, MKKS, IGFL2, SUSD2, NELFA, TUFT1, ZSWIM4, NGLY1, CLTA, GTPBP8, CORO7, IFNGR1, ZNF805, CCDC93, DXO, OR52D1, FRMD6, MBL2, ARRB1, MRTO4, RFX7, CCT8, IDH3G, KRAS, ATP6V1E1, TTC38, UNC5A, MRPS27, CYB5R5, GLA, HSPD1, SLCO5A1, ADM, FYCO1, PSMC3IP, CLCF1, ARID3A, WEE1, SERPINB5, PPP2R5E, YRDC, RNF39, TLE1, HNRNPDL, RPL9, CRBN, RIPK4, DDO, AKR1A1, TRIL, NADSYN1, SERPINE2, MUSK, FGG, INF2, CCDC120, LANCL2, FNDC5, GEMIN8, HCAR1, CYP4X1, HACD1, FBXL15, INTS3, ATP13A5, KIT, CCDC24, MANBA, SEC22C, NUDT14, PLK1, PLD6, KRT85, NUSAP1, P4HA2, ATP6V1B1, ATF6, GORASP2, DAAM1, PPP1R18, COL5A2, MAPKAPK5, PLIN3, PIGB, CYP1B1, IFIT3, MAPK8IP2, KRT4, RDH10, NAT9, CHI3L1, CPT1B, KLHL13, HELZ2, PROM2, ERMP1, MUC1, TRIM68, SPIRE1, HTATIP2, HMOX1, PDE4A, S100A3, HEATR5A, PDLIM7, SH3RF2, YPEL2, VIPR1, ZNF362, CYB5R3, GABBR2, EIF2B2, ATP5MK, IGFBP5, CADPS2, LRIG1, PACSIN1, BRI3, CLASP1, SPNS3, IL6ST, AMD1, SHPRH, RAB31, ZNF586, RPUSD1, TTC14, HMGCS1, NPM3, PHLDA2, OTX1, MYLIP, MED16, LNPK, CARD8, TRIM8, SYNCRIP, PHKG2, DUSP5, STC1, DHRS1, EMILIN2, NUP205, KRT9, GRB7, NNMT, ID1, OR4C15, EFNA1, BBS1, EIF4EBP2, INTS12, POLR3F, MEMO1, BNIP1, CYTH4, CHD6, SRPRB, CBX5, BBS2, PON3, WDR19, CLOCK, ST7, DDX6, RBM22, ICAM4, PHLDA1, PPP1R3C, CDK5RAP3, SEC14L2, NCCRP1, FBXL6, CTDSP2, DMKN, RAB3GAP1, CPNE7, RPS27A, SOX18, MYL5, HEATR6, TCP10L, IGFN1, FAM117B, CCNG2, DPYSL2, JMY, TMLHE, OSBPL3, EMC3, RPL12, MRPS21, CNGA2, GK5, MAGI3, SLC4A11, MVD, POLR3K, XBP1, SIX5, SNRPA, GNPTG, DOK2, PTBP1, ANGEL2, STX3, UBR2, SPAST, YWHAZ, MRPS23, VEZF1, NAPRT, ITPRIPL2, PLEKHA6, ADD3, RHOU, INHBB, ZNF219, LRRC26, PRRX2, NABP2, SYMPK, CCNF, WDR55, DSC1, OSGIN1, AP3B1, SLC25A1, GM2A, FRAT2, PSMB1, TC2N, PITPNC1, CYRIA, COL18A1, ACACB, DPH5, SYBU, UBQLN1, POLR2F, MT1A, PPP1R9A, CLN5, IRF9, EXOSC4, TAF5L, TNNC1, FOXD2, ABTB1, ZNF480, TTC13, GRINA, SLC25A26, DLX3, EMP1, HNRNPD, KCTD15, TOLLIP, ARRDC5, EWSR1, SIK1, OSBP2, EBP, RMND5A, PPT1, VSTM2L, TMEM60, ODF4, CCDC102A, EFHD1, DNAJA4, ZMYND11, PITPNM1, TRIM67, WNT3A, GRHL3, SAFB, MARCKS, OLFML3, CNPY2, CWF19L2, EDC4, BEND6, HLTF, AARS2, LRRC8D, MRPS12, SRF, RAB11FIP3, PRAG1, ZNF93, MRPS2, UPF3B, MEF2D, VPREB3, SMC2, PDE6D, NFKBIB, GPNMB, CX3CR1, SAT2, SLC24A3, SMAD6, HLA-DRB3, ZDHHC17, TJAP1, ZYG11B, EDN2, ARID5B, DHRS3, PDZK1IP1, ACOT9, MTCH2, SHROOM3, SULT1A4, ARHGEF17, RIMKLB, ACYP1, CSAG2, PDRG1, ZFP1, KIFC2, TCEA3, RBPMS2, MMAA, ROPN1L, CUTA, SDHAF1, RIF1, ALDH1A2, IQCK, CHST12, DEDD2, SYNJ1, TYRO3, SIGMAR1, GPD1L, MYCBP2, TOR1AIP2, SYT11, DDX55, SMARCA4, KLHDC2, HM13, CITED4, PRPF40A, EGLN2, RPS6KB2, HEATR5B, ANXA3, KRT16, GLYATL2, TSPAN31, PIGM, ADSS2, TOP2A, CCDC77, FMO4, RPAP3, KMT5B, ADAMTSL3, PLAC8, SART1, SRGAP1, FOSB, LY6D, PEX11A, TARBP1, HSPA2, KCNS1, PTMS, SLC15A3, ZBTB7C, RNF44, TLN2, CAPN2, TMX2, TRAM2, CHST7, EXTL1, ANOS1, ZNF175, PLAAT4, TNFSF9, CHST15, PARP1, FZD7, POLD2, MFSD6, NEU1, S100A7, MCPH1, EXOSC7, CAMK2G, STAM, DOCK5, ATP6V1D, TRMU, SMARCA2, ATP5F1D, ANKRD39, TIAM1, PHIP, PCCB, GLCE, TNS1, FOXC1, SIDT2, TBL1XR1, SIPA1L3, CCNB2, MKRN1, STEAP4, DDX41, FBXO21, TMC5, EIF2AK1, SEL1L3, UBP1, PAX5, LRFN4, HS1BP3, PUM1, GLIPR1, TPMT, ERP27

Column: oncotarget-08-43678-s004.xlsx-Sheet1-Unnamed_0
Genes (788): MELK, WDR54, TROAP, IVNS1ABP, RRAS, OASL, NUP107, FIGNL1, NRBP2, CDC25A, POLDIP3, MFSD6, ZBTB20, CDCA5, MNAT1, TADA2A, SLC50A1, SAP30L, CENPO, JUN, GUF1, RPS23, ZSCAN31, C1QA, SEC31A, CDCA4, FEN1, POLR3K, PRPS2, CEP152, MFGE8, HSPA5, SLC12A9, ECT2, ACP3, LAMC1, RBMX, SMAD6, SLC35B2, SUMF1, YY2, TMEM170B, HELLS, NUDT15, FEM1B, RUMY1, SPC25, USP48, CCPG1, RACGAP1, DNAJC9, COPS7A, PTPRM, HES1, GTSE1, RANBP1, RAD54L, LGTN, RPUSD1, MCUR1, RBM25, FSCN1, PRSS41, CSPP1, CENPN, PDK3, TRNT1, CHST3, C2, ERCC6L, EXO1, FRMD8, PIGQ, PARP9, ISG15, SYT9, FANCI, BUD13, PPIE, TYMS, ACAT2, HLA-C, COL16A1, RAP1GAP2, FSTL3, BUB3, DCAF7, OSBPL5, TRIP13, PSMG1, GINS2, PIK3C2B, KIF2C, DSN1, AURKB, EEIG1, DEPDC1B, CENPM, CDC25C, RANGAP1, HNRNPH1, ACYP1, ISCU, LASP1, ANGPTL2, RMI1, FAM110A, KIF11, GNAI2, RALY, CCNA2, POFUT1, ITGA1, KANSL1, TIGD5, BAZ2B, CENPK, SRD5A1, MXD3, POLE2, TTK, MEX3B, TMEM87A, MRPL19, ARHGAP33, PDS5B, ODC1, CORO1B, STAMBPL1, LAMB2, MPHOSPH6, GPR3, CGB1, DLGAP5, MTF2, TRIAP1, ARHGEF35, BRI3BP, TM9SF1, HSPD1, STIL, INCENP, KIF15, RGMB, KRTAP4-11, NUP62CL, CCNA1, PSMA7, RPL22L1, DCLRE1A, HERC5, PABPC4, ZNF438, KIF23, XPO1, NME3, WDR76, IFIT2, ZNF84, EPHA4, ZNF608, MIF4GD, ADRB2, CDC45, POLQ, HNRNPA1, MSLN, NFE2L1, CTDSPL2, PRIM2, PIF1, MGAT4B, MCM10, HNRNPD, ZBTB34, SUOX, GRAMD1C, ALYREF, CNP, ST14, GMPS, NFIX, EPHB4, SNCAIP, MNS1, NDUFB6, ZEB1, SMAD5, S100A11, SLF1, GLI2, KRT80, TNFSF8, LTV1, PCM1, EMG1, CENPE, CYTH3, CERCAM, RPL36A, CSTF2, POLA2, RBCK1, LPAR2, MMP10, FUCA1, USP13, NEK2, AURKA, DGCR2, MX1, UPK3BL1, SEZ6L2, LRRC8C, PLA2G15, HLTF, WT1, VMA12, POLE4, VWA1, TOP2A, BARD1, H2AZ1, DEXI, ATL3, GEN1, ACOT7, NUDCD2, ESPL1, STARD10, PSPC1, TMEM184B, NFKBIZ, MNDA, ARHGAP30, ALDOC, POMGNT1, IFI44, E2F2, STK26, FUS, EHD2, RNFT2, SURF4, SLC5A3, GALNT2, SPATA2, PBX4, PCSK7, MPHOSPH9, H4C3, CH25H, PHF10, NUP54, MAN1B1, HSPB1, STK4, RHBDF2, RUMY4, ZWINT, VAC14, VCF2, TEX10, SNRPF, IFIT1, TACC3, CRAT, COLGALT1, FZD3, ITGA3, TRMT10C, EGFL6, RNASEH2A, TOMM40, COL4A1, NEURL1B, DMWD, CEP250, CCNE1, NUCB1, RAB4A, MASTL, ZBTB44, MANBA, KIAA1586, FH, ZNF488, KIF24, CDK2, CD151, RNF138, ZNF264, CST7, TMEFF2, INSIG1, UBR7, CCNB2, CHAF1B, CYBRD1, VPS25, LPCAT3, METTL14, CTPS1, NUF2, CHCHD3, FITM1, REEP1, NIBAN1, PRTFDC1, MYO5C, UBAP1, GPN1, SERPINF2, CDCA2, DHFR, CEBPZ, CCDC62, RIMS2, CKAP2, CWC27, DNAJC17, SIX2, PEX5, TOE1, LMNB1, MCM7, PIP4K2C, MRPL22, SERINC2, CARHSP1, CSE1L, DIAPH3, TBC1D17, CLIC3, CSNK1E, RNASEL, POLA1, HPRT1, QTGAL, CYB5R3, RAD51AP1, MIF, TPX2, OLFML2A, NRROS, CHEK2, RFC4, COX5A, KIF4A, BMPR2, GFUS, HOXC9, SLC4A7, NCAPG, SOWAHC, APOE, MST1R, CDC5L, HSPA4L, KIF14, NUP37, BRIX1, BMP4, CSRP2, SRSF9, TPRG1L, PRPF38A, TMEM170A, CPD, PLS1, CLN5, ILF3, PHLDB1, HECTD3, ZNF426, EZH2, DEPDC1, IL10RB, COMT, BBS1, UCN2, ARL5A, POLD3, CCP110, DCLK2, FBXO5, GPR162, S100A4, DCPS, JUP, KIFC1, UHRF1, MBD2, PLAC8, H2AX, GMNN, ANKDD1A, NAE1, DDX50, LIN9, TBC1D31, SFXN3, ARSJ, PRIM1, CCNB1, PDXK, RFC3, CHAF1A, SPATA20, SPDYE1, HMGB2, CRELD2, MRPL42, PLSCR3, CRABP2, RPF1, AHNAK2, TSPO, CTCFL, MSMO1, POLE, SLC25A5, ETFDH, SGO2, SIDT2, RBM20, CAVIN3, MIER1, PRR11, PLA2G4C, RPL26L1, POC1A, LMF2, CPAP, CLTCL1, IRF4, B9D1, CHD2, BCOR, KIAA1671, CNPY4, ITGB3BP, OPTN, LRRC20, GBE1, DBF4B, CDCA8, KNTC1, ADCY9, OIP5, CKAP2L, AFG2B, CUEDC1, LAMTOR2, DCAF5, RPS3A, LRRC26, CDIPT, RNF11, APLP2, SIX5, TMEM71, CBFB, CDC7, ITCH, CEP78, PSRC1, CPQ, CPSF6, RDH5, ADAR, RHOD, YIPF1, SFXN1, CCNF, EPHX1, HJURP, PPIH, TYMP, POMZP3, MRPL39, DDX54, CBX5, FAM24B, PDCL3, PHF19, PASK, TPT1, NCAPG2, CTSA, AQP1, PBK, HHEX, POLD1, NUP205, ZUP1, ANKRD13A, TMEM150A, MMP11, ZFAND3, FBXL18, TBCA, ATAD2, SLAIN1, CA9, CCT2, PI4KB, KIF1B, NAA15, MCM3, CENPF, CDCP2, MTFR2, PITPNC1, SSX3, ADAMTS6, HNRNPUL2, KRT8, CNOT3, UGT3A1, L1CAM, MTMR3, SSH2, DNMT1, P3H1, SELENOW, STX12, TVP23B, CYB5D2, CDCA7, UST, HSD17B3, REV1, EXOSC9, GAS2L3, SDCBP, ACOD1, LRP5, PEX11B, ZNF606, SERF2, HLCS, CCDC138, CASP2, SSRP1, FANCD2, CYB561, NASP, BAG6, ZFHX3, SF3B5, ADRA2B, RNF8, NUSAP1, CTSK, TBX21, BFAR, ZHX3, CSNK2A2, SLC35C1, GEMIN6, BTN3A3, CRIPT, UTP3, TTC3, NCKAP5L, AIG1, SPRYD3, COL6A1, ATRIP, LIPA, CERS5, HNRNPM, SLC43A3, CGB5, TRPC3, PIGY, MCM4, GGCT, KRT19, DDX39A, TUBB2A, FANCG, RPL7L1, ZNF2, ISOC1, TRPM4, THAP11, MBOAT1, KTI12, PPT1, CLIC4, CDC42SE1, DCTPP1, ARL6IP5, PFKP, RRM2, ANP32B, HMMR, TUBA4A, VBP1, MEF2D, EPM2AIP1, RRM1, ZNF319, CYB5R1, OSBPL2, FANCE, SEC14L1, NDC80, TIMELESS, COQ2, HMGCS1, SMC4, ETS1, VRK1, DDAH2, NAV1, DAG1, FOXM1, AEBP2, FAM53C, S1PR5, MAD2L1, HYLS1, CCNH, DEDD2, ZPR1, TFAM, RAD21, CDCA3, TXNDC15, BUB1, PLK4, HAT1, MLLT11, PSTK, LDHB, SNX1, FOSL1, DNAL4, PSENEN, LANCL2, SAMD9L, MYCBP, PM20D2, PTTG1, ZIC2, TMPO, RER1, BUB1B, GNPTG, MND1, CDKN2D, FAF1, SRSF4, USP1, CHEK1, GPR37, MRPL46, HTRA1, CDT1, APOBEC3B, PCSK9, AP2S1, LRP8, IRS1, SGO1, NOL11, FCGRT, EXOSC10, EIF4A1, HMGN5, SPIN4, DSCC1, ANKRD28, BCLAF1, RFC5, CHST7, MXRA8, PRC1, MCM2, NCAPD3, KLHL28, TRANK1, DEK, TTC32, CRY1, H1-0, COMMD6, PLEKHM1, HEXB, CRIP2, ANLN, SMS, RBL1, TMPRSS2, ZNF22, CMPK2, ARHGAP11B, SPC24, CHPF2, ZNF367, PMEPA1, PROK2, SACK1D, PRPF18, NPAT, TCEAL9, PATJ, ADAP1, GPR160, HAUS8, CCDC34, KRT7, MACO1, NCSTN, FANCB, HNRNPA2B1, SAC3D1, ZNF410, DTX3, ABCC3, AKIRIN1, UBE2C, NAGPA, MYO15A, ATP7B, SLC39A8, SUV39H1, FAM111A, CISD2, LAMC2, RBM14, BIRC5, MAP2K1, SYT12, MRFAP1, PSMC3IP, SAP30, NHSL3, ENO1, ZFP2, ABLIM1, PDXP, ERN1, GAA, ZFP69B, ARHGDIB, GPI, SGCE, ZNF490, DBI, APEX2, LDHA, AK1, WASHC5, THBS3, ASF1B, BRCA1, MRAS, BMP2, SLC22A4, WDR62, PCLAF, TM9SF4, TRAP1, GKAP1, CDC6, BRD8, ISX, POFUT2, AMMECR1L, CENPQ, DTL, NOTCH4, ST6GALNAC6, GRN, ACOT8, FAM89B, GRINA, PIMREG, MCM6, ZNF395, ADRM1, CCNE2, LRRC45, CENPU

Column: oncotarget-08-43678-s002.xlsx-Sheet1-Unnamed_0
Genes (1182): CIPC, STC2, KBTBD3, SLC35C1, RIPPLY3, TTC19, MND1, OXSM, MRPS21, RPP25, RPSA, NCAPG2, SLC7A1, LMNB1, KLF9, PIP4K2C, WIPI1, SNRPG, GATB, GJB2, CHEK1, COMMD3, CTSB, TXNDC12, PHLDA1, RAB5B, CHEK2, DPAGT1, ANKRD33, NEIL2, YWHAH, BCL2L13, ADAP2, ARHGEF2, ZNF426, ZMYM1, CENPH, RNASEH2A, FAHD1, ALYREF, KIF22, CIP2A, VAMP3, TACC3, PRIM1, ORC3, E2F7, RNF26, USP13, CDC25C, ILF2, TMPO, IMPA2, RACGAP1, TUBB, TMEM109, ILDR1, OIP5, IFNGR2, H2AX, CPSF4, BEX4, RAB29, CDCA2, B3GNT2, VRK1, PEX5, POC1A, CDCA7, ZBTB22, FOXRED1, IDUA, NUDT15, S100A16, FANCI, E2F2, ZNF35, RET, RUSC1, LIN9, ITPKB, GPNMB, PFKP, SGF29, DONSON, ACAA1, HLTF, TMEM51, SPAG5, HYLS1, SACK1D, C5, NUDT18, SESTD1, FANCD2, SLBP, CGREF1, SAC3D1, ZNF165, CDKN2D, MT2A, EIF4A3, SAAL1, ELP3, ERV3-1, TMEM120B, XRCC1, APH1B, CCDC34, FUCA1, CLYBL, CDKN3, GPC6, CSAD, GINS3, ALG10B, NUCLEOLIN, ITPR3, PARP2, CTNNAL1, RHOBTB3, RSRC1, APBB3, MCOLN1, TNR, TRIOBP, POLR2D, DDX46, TRIP13, RWDD2B, H2AC19, RFC5, RBM14, PIF1, ALKBH7, COQ5, ARSG, ZW10, ARHGAP19, COX7B2, HDGF, LPXN, RPL32, CNIH2, PMEPA1, ARL6IP1, PFKM, RFC1, DTX3, DEXI, ZNF462, MCUB, HAUS8, CENPI, DUT, NRM, CALM3, PHGDH, DEK, TBC1D16, DPCD, DCLRE1B, TMEM175, SMAP1, PAF1, TIPE1, PGRMC2, GLRX, GOLT1A, TWSG1, NASP, TYRO3, OTULIN, CTSD, CLN3, MR1, IPO9, PAIP2B, SNX25, ATP6V0A1, NT5C3A, SLC22A5, COL9A2, NIF3L1, DEPTOR, TUBA1C, RBM22, TMED1, MTHFD2, IQCC, UBLCP1, CDK4, SPDL1, WDR62, GEMIN8, PMM1, DUSP3, AXIN1, GEMIN4, HNRNPD, SLC7A5, HECTD3, MLYCD, SLC71A2, DBNDD1, ZNF791, PSMC3IP, CENPN, MCCC1, POLA1, TMEM134, KIF24, UCK2, KPNB1, SPRR3, PRRX2, DCPS, MPV17, RFC3, PCDHB4, IER5L, SEMA6A, MXD4, GLS, SHROOM3, FANCG, RAD51C, JUND, TENT2, CYP4V2, PLSCR1, SFN, KLC1, ARF3, CKAP2, CTSA, PGD, MAP3K6, RBPMS2, ATOSB, TTF2, MAP1LC3B, UBXN2A, PUDP, NCBP1, ADAMTSL4, FIGNL1, CABLES1, LMF2, KHK, HLA-DPA1, SUPT16H, SLC25A19, COQ10B, HNRNPL, WDR81, ACCS, CCDC92, DUS2, HELLS, ACAT1, CDC20, UBE2T, HMGB2, AKR1A1, ANKIB1, CBX5, SAMD1, SLC4A8, HSPA4L, BUB1, TIPIN, PPM1H, ANXA9, MAPKAPK3, SGO1, RTN4R, KIF18A, SNX29, CYCS, CKS2, MCL1, PUS3, FEN1, GUCA1B, CENPF, GNGT1, H3C10, H2AC18, RRM2, MAT2A, HSPA2, TMEM147, BBS1, RFC2, EMD, ATP6V1E2, POLA2, UBE3B, BNIPL, CKAP5, RNF123, KIFC1, SERINC2, KIF20B, RAD23A, NME1, CSE1L, KDSR, WDR37, ASCL2, PCED1A, OXA1L, ITPRIP, NUP93, CBR3, UBALD2, MSH6, TTK, MTFR2, MCM2, CTPS1, CDCA8, ZIC2, ARHGAP33, GYS1, EPHX2, NADSYN1, SEMA4A, TMC4, IQCN, SGO2, DTNA, STAG1, NECTIN2, NSMCE4A, MAD2L1, METTL4, SUN2, NUP205, POLR3K, CAPN1, ASF1B, NTAQ1, H2AC21, HADHB, SYCE2, NUBP1, CDK20, S100A8, NOP56, UQCC1, THAP6, DCAF5, PPP1R3C, UHRF1, CENPQ, PRKCE, PCDHA11, TUBG1, H2AZ1, FBXO21, PHLDA2, NCAPD3, FBL, TIMELESS, DNAJC9, GHDC, DNASE2, PLK1, RFC4, SEL1L3, GMDS, DLGAP5, EBP, ACD, AACS, GGH, OXSR1, IGSF5, NEK2, FN3KRP, MAD2L2, ZNF26, NCKAP5L, ALDH1A3, RUMY1, CNTRL, CTDSPL2, PTBP1, ZSCAN32, SCYL3, BACE2, ZFYVE26, NUP85, POLE2, MCM10, SDAD1, SH3BP1, CDCA4, GPSM2, CHTF18, MTCH2, H2BC21, CCDC15, H2AC20, RNASEK, SNX17, BID, CLIP3, SLC1A4, CHAF1B, THOC5, TST, TIPE3, EZH2, MKNK2, SAP30L, TROAP, CCND1, KIF20A, ZNF606, CDC16, AURKB, ITPRIPL2, H4C8, CDC42EP5, YBX2, MLH1, MPHOSPH9, ABL1, DENND5B, USF1, DCAF7, POLR1C, PHYKPL, NEU1, MNS1, TCP10L, DSN1, CKLF, FBXO5, TAF5, GINS2, NCAPD2, ANKLE2, ACTL6A, SLC2A10, CASP2, ALS2, ERI1, MXD3, TMED10, PTCD1, RCC2, HMMR, FBXW9, LYAR, H4C3, MSI2, DGAT1, H1-10, ASH2L, POLR3A, SAP18, CPSF3, CDC45, MSLN, KCNF1, TPMT, TYMS, IFITM1, CKS1B, TESMIN, GK, SMC4, TCEAL4, TMC6, BCKDHB, MRPL24, UBE2J1, TPX2, KIF2C, TMEM41A, THBS3, PIM1, DPP7, NIPSNAP1, POLR1E, KRT80, LSM7, RIPK4, SGSH, DARS2, UBE2C, AGR2, RBM4B, ATPAF2, RRAGD, TMSB15A, RHPN1, CENPA, CDCA5, ZRANB1, PRDM14, TTC17, RPL13A, IDH3B, GPR19, MDC1, ZNF622, KDM5B, NUAK1, ATL3, SLC25A28, EIF3F, DNAL4, NCAM2, DPYSL2, IGF2R, TPD52L1, DHTKD1, FASTKD2, OVOL2, SLC20A1, MMS19, ZWINT, COX7A2, TSPO, LHX2, PIMREG, NMNAT3, MED30, CYB561D1, RAB30, DEPDC1B, CCDC120, TMEM45A, RPP21, NDC80, ZWILCH, RNASET2, PEPD, PHC3, NUP155, CCDC74A, PLPP6, TSPAN31, CCP110, YIPF2, CEP135, PRPSAP1, KNTC1, SPRY1, RPA1, ESRP1, SLC27A1, ARID5B, CTSF, RENBP, ITPKA, TLCD1, PRMT2, KIF2A, PSMC3, TOPBP1, ANP32B, ATP5F1E, CDT1, PRPS2, DAD1, PBX3, SPSB3, NEK6, STX6, SDHC, STAT6, COPZ1, PHF5A, MASTL, B3GAT3, JUNB, KNL1, XRCC6, SUZ12, IFITM3, ELF1, SEMA4G, TOP3A, TMEM127, SHTN1, WEE1, DIAPH1, GAP43, STIL, RBMX, RAB25, PSMG2, CDC25A, BIRC5, MELK, USP1, GATA3, ITPA, DPH3, RPL34, BRI3BP, SPIN4, BRPF1, ABHD16A, CSNK1A1, RECQL4, TTC14, YPEL2, RPL28, ZDHHC6, GRN, EME1, ANXA6, CENPK, SECISBP2, EPM2AIP1, RUMY4, CHAF1A, SPC24, EHBP1L1, CAMK2N2, FAM111A, GTSE1, KIF15, KCTD6, N4BP2, NUP88, BRI3, WRAP53, DNA2, HSPB3, TAF6, CLN6, RAD51B, PRORP, PTTG1, NXT1, PITX1, UBE2E1, CCSER2, NR2C2AP, PGP, REXO2, ESPL1, ALDH16A1, BCL2L1, FCSK, ATP23, TMEM125, LETMD1, FANCE, TMEM97, APOBEC3B, ATF5, ANLN, CEP152, RAB17, ACOT1, ASPM, SURF4, CANX, MDM4, CCDC14, PIK3IP1, ECSIT, CPAP, COPS3, SEPTIN3, TMEM106C, VGF, TTC38, CENPO, ATP6V1D, IPO11, ZAN, PTMS, EXOSC5, KPNA2, POLQ, PDE6D, SELENOM, LPAR6, MYO19, PLA2G4C, DDX39A, RABEPK, ANXA5, SIRT4, MCM6, PPIH, EIF4EBP2, LHPP, MRPL18, ESS2, REEP1, STAP2, NCAPG, SRSF2, ESAM, S100A11, ORC6, MTRF1L, ATAD2, SALL2, CDCA3, APEX2, ADCY3, RAB11FIP5, PASK, PKMYT1, DNMT1, PLEKHB1, SEPHS1, MRPL52, CDCA7L, PLSCR3, HAUS4, MRPL17, SFMBT1, ADA, CDC7, PARD6A, PCTP, UBE2F, JMY, PRR11, HSPA5, CENPL, TRPM4, FASTKD5, DEPDC1, IGSF3, DEGS2, PDS5B, DCAF10, SERGEF, EFNA1, TRAIP, SLC33A2, CDK2, SLC36A1, DDB2, GOLGA3, RAD51AP1, CYP2J2, E2F5, PCNT, FBXO11, HNRNPM, DSCC1, SUMF1, IGFLR1, GRK6, HAUS7, ZNF473, DTL, SAE1, XRCC3, MIEF1, THAP10, THOC1, MTHFD1, ABHD5, PPP2R5D, NUP210, BLM, NUP188, HADH, ACYP1, TCF3, TNFRSF21, ATP5MK, UST, RPA3, NOLC1, ARF1, HMGCL, KLF11, CTIF, VPS8, AP1G1, IFFO2, MCM7, H3C6, KATNA1, TMEM43, VKORC1L1, NOP10, MCM4, NDC1, RPL39L, SLCO4A1, UBAP1, MTIF3, LAMTOR2, PLIN2, WDR76, HADHA, NUP107, SGTA, POLE, PAQR4, CD55, RANBP1, MKI67, TMEM150A, ZCCHC24, GAS2L3, EXOSC9, NEMP1, GINS4, SLC25A43, COPG1, NMU, BCL2L12, FRMD8, TMEM91, U2AF1L4, BRCA1, FYCO1, CARHSP1, CENPU, PBK, MOSPD3, ACOX2, TPRG1, RRAGC, ASRGL1, RAB3IP, ZNF112, APEH, BUD13, SAT2, PAFAH2, MIS12, COQ2, CBLB, SYT1, SPC25, RPL15, ODC1, VPS28, CALR, RTL8C, SYTL1, TBCD, HNRNPH1, PSEN2, ORC1, SLC16A12, EARS2, OAZ3, RFWD3, KATNIP, TMEM63B, TNFRSF19, KBTBD2, YWHAQ, AURKA, FOXM1, INO80E, MTBP, KIF14, GSTK1, RMI1, TGFB3, SIDT1, CARD10, ACACB, EEIG1, TSEN54, RHBDF1, FUT6, TUBA3D, GLA, SFT2D1, PRPF4, PRR14, DPM2, FKBPL, EXO1, TCF19, U2AF2, NPC2, ITGA5, ACTR1B, PCLAF, TOE1, MCM8, WDR59, LMTK3, PRC1, SIPA1, CDC6, PTGES, ELAPOR2, RAD51, LHX4, TGFA, BTBD6, H2BC5, HES6, SLC44A3, NUDT2, TOMM40, HSP90AA1, DDIT4, TOLLIP, S1PR3, ADAT3, ZNF695, B4GALNT1, GNPDA1, UROD, TMEM270, ZNF689, PIGP, ARL1, LMNB2, MEGF6, RCC1, PMF1, RPL22, TDG, RPS23, NPHP3, MMD, SNRPB, PDXP, GNS, RIT1, GIGYF2, DNAJB6, JPH1, GPR137C, GRHL2, DGKQ, SKP2, CHRNA5, SLC10A3, SLC39A11, HS1BP3, CCND3, PEX11G, CNOT9, DENND2D, VKORC1, SRSF4, SNRNP25, NEDD4L, TMEM170A, CCNB1, LBX2, CSPP1, DEPDC7, THNSL1, TMEM169, DYNC2I2, ALDH3B2, POLD1, LIG1, RETSAT, TK1, HASPIN, RAD54B, RNF170, CNPY2, CCNF, BRSK1, H4C5, KCTD21, NUDT1, RIC8B, SC5D, HJURP, MYBL1, PNN, MCM3, AFF4, CKAP2L, SERF2, SLC35D2, SLC25A40, HBP1, H3C4, CENPM, NUP62, ESCO1, CABLES2, GCHFR, FRMD4A, RAB10, SHPK, UBTD1, BAIAP2L1, PCCA, PHF13, FBXO22, GFUS, MANBA, MRPS9, NDRG3, KIF4A, KLHDC3, DIAPH3, WDR13, ATOX1, IDH2, KCTD13, FOXD2, TPRG1L, DERA, NUP160, QTRT1, NUSAP1, TMTC2, RAD54L, CHURC1, HNRNPAB, MYH10, NUP37, MLXIPL, MT1X, TBC1D31, NCALD, TOP2A, OR4C45, EFCAB14, SIAH2, SLC2A6, SMC2, ELF3, BPHL, CEP85, DNAJC16, CA2, RSPH1, CALM2, RNF144A, RTTN, RNF135, PHF21A, SGK1, ZMYND8, ING2, CSRNP1, FANCB, LPAR2, CDK6, ZNF573, SNRNP35, SPHK1, ECT2, CIAO1, CCDC77, STC1, SH2D3A, BARD1, RBL1, KIF5B, PLK4, HIRIP3, CNPY3, RAD21, PSRC1, ADCK1, UQCR10, GMNN, GRINA, MYD88, CSF3R, VPREB3, MYL6B, UBR7, MSRB2, FCRLB, ENO2, SKA1, PAM, RPA2, PRRG2, PLEKHH1, HSPA1B, CYB5D2, TEAD4, AK3, WWC1, YIPF1, MRE11, DHRS1, BLCAP, CCNA2, KIF23, HEY2, ERCC6L, TCTA, MORN2, CSNK2A2, MACROH2A2, NEURL1B, NDUFA1, MINDY1, DECR1, CEP55, POLR1D, SLC25A23, CBX3, ARHGEF19, NRGN, CSPG5, GMPS, CBX1, TMEM237, ARNT, NPEPL1, CENPE, RNF144B, CCNE1, SLF1, CCNE2, KRT13, BCL7B, LARP6, LIN54, UBAP2L, RANGAP1, GPRIN1, ACAD11, SETDB1, SLC35F2, CYB5R1, E2F8, FBXL2, CYB5D1, GMIP, MCM5, TMED4, SUV39H1, PHF19, SIVA1, HMGB3, TPP1, CCNB2, PRNP, NUF2, SAMD4A, NDUFS5, CST4, CTSV, TFDP1, CENPP, CHPT1, PRKAG1, HSPA14, ECHDC2, LSM3, LXN, DYNC1I2, PLA2G15, RRM1, ZDHHC12, TMEM9B, GGACT, USP37, PARL, SLC5A6, RECQL, KIF11, SMARCAD1, TRIP4, CEP78, EPB42, SIDT2, NEIL3, RHBDL3, TUBB4B
